Gene lists read by software from the paper's tables and supplementary files (Rummagene). Names were converted to human gene symbols, whatever the organism studied; row order is not kept.

Genes (7): FH, SDHB, SDHA, SDHC, IDH1, IDH2, SDHD
Column: pone.0124471.s003.xls-Sheet1-S1_Table_Information_of_SNPs_and_genotyping_results
Caption: further analysis. The detailed information of candidate SNPs and genotyping results were listed in **S1 Table**  Information of SNPs and genotyping results.(XLS)  Click here for additional data file

Paper: PMC4404327
